Paper: PMC2412902
Source: Rummagene, which extracts columns of genes from supplementary tables. Genes are given as human symbols even where the study used another organism, and not in the table's order.

Column: 1471-2199-9-49.nxml--Gene_Symbol; 1471-2199-9-49.nxml--Gene_symbol
Caption: of co-regulated genes [20]. The results of the NormFinder analysis are shown in Table **4**  Candidate reference genes ranking according to NormFinderSDHAACTBR18SHPRTB2MUBBRPL32TFRCGAPDH
Genes (8): ACTB, B2M, GAPDH, HPRT1, RPL32, SDHA, TFRC, UBB
